Paper: PMC6030363
Source: Rummagene, which extracts columns of genes from supplementary tables. Genes are given as human symbols even where the study used another organism, and not in the table's order.

Column: 41419_2018_771_MOESM3_ESM.xlsx-工作表1-Unnamed_1
Caption: plots revealed 333 genes (≥1.5-fold change) were dysregulated after u50535 knockdown (Fig. 5a, supplementary Table**S2**)  Supplementary-TableS2
Genes (330): ABAT, ABHD6, ACO2, ACVR2A, ADAM15, ADAP1, ADGRA3, ADM5, AKT1, ANKRD1, ANXA7, ARHGAP19, ARHGAP31, ARPC5, ATF5, ATP11C, ATP1A1, ATP6V1C2, B2M, B3GALNT1, B3GNT3, BBX, BCAP29, BCL7B, BICD2, BLOC1S2, BUB3, BYSL, C11orf68, C19orf33, C1QTNF6, C5orf24, CBX6, CCDC88C, CCDC9, CCL20, CCNG2, CDC34, CDK16, CENPQ, CEP135, CFAP36, CHDH, CHI3L1, CHRNB1, CLDND1, CLIP1, COL4A1, CRABP2, CSK, CTTN, CXCL1, CYB561D2, CYP26B1, DCBLD2, DCP1A, DDX21, DLG5, DOCK7, DRC10, DYRK2, E2F1, E2F5, EFNA1, EFNB2, EFR3A, ELMOD2, ELOA, ELOVL6, EMC4, ENDOG, ENSA, EPHA2, ERF, ERLIN2, EVPL, EXTL3, F2R, FAM217B, FAM32A, FAM3A, FAM47E-STBD1, FAM91A1, FGFR1OP2, FOXP4, FRS2, GAL3ST2, GANAB, GATAD2A, GBP3, GLE1, GNG12, GOLGA2, GPCPD1, GPR3, GRHL3, GUCD1, GYS1, H2AC6, HABP4, HES1, HES7, HIF1AN, HMGN1, HMGN2, HOXA5, HOXB4, HSPG2, IDH3A, IGF2BP3, IGFL1, IL32, IL33, IL36RN, IL6ST, INO80B, ISOC1, ISOC2, JAG1, KCNV1, KDM2A, KHNYN, KIF1C, KLHDC10, KLHDC3, KRT81, LGALS1, LGALS3, LGR5, LIMA1, LIMK1, LITAF, LONP1, LONRF1, LPCAT1, LRR1, LTB, LY6G6D, MAD1L1, MANEA, MATN3, MEA1, MED30, MEMO1, MESD, METTL15, MEX3D, MFAP3L, MFN1, MIER3, MIGA1, MIMS2, MKNK2, MLEC, MLF2, MMP24, MOB3C, MOSPD1, MPST, MPZL3, MTHFD2, MTM1, MTMR9, MTSS2, MYH14, MYL12A, MYO18A, MYPOP, N4BP2L2, NAGLU, NDUFB5, NEU1, NFKBIB, NHLRC3, NOLC1, NPC1, NR1H2, NUDC, NUDCD3, NUDT19, OAF, OAS3, OCRL, OGFR, OSBPL5, PAF1, PAG1, PCNX3, PDCD10, PDCD4, PDSS2, PDXP, PERP, PEX6, PFKL, PGAP6, PIK3AP1, PITHD1, PLA2G12A, PLEKHA3, PLEKHB2, PLEKHM1, PNO1, PODXL2, POLR3GL, POMGNT1, PPP6C, PRDX4, PRKAR1A, PRPF4, PRR5-ARHGAP8, PSAT1, PTAR1, PTPN14, PYCR3, R3HCC1, RAMAC, RAPGEF1, RASEF, RBFA, RBM15, RDH10, RELT, RGS19, RHOBTB3, RIDA, RND3, RNF126, RNF138, RNF141, RPL26L1, RRBP1, RRP15, RSPH1, RSPH3, SAP30, SART1, SCEL, SELENOF, SELENOS, SERAC1, SERTAD2, SETD7, SF3B2, SHLD2, SKAP2, SLC16A9, SLC1A1, SLC1A5, SLC2A3, SLC35E1, SMAD4, SNTB1, SNX18, SOX4, SPIN3, SQLE, SRD5A3, SRPX, STAT3, STK38L, STX12, STX3, STYXL1, SYNGR2, TAF13, TAF3, TASP1, TBC1D9B, TCEAL9, TCF3, TCOF1, TECPR2, TFF1, TGFA, TLE5, TMEM115, TMEM139, TMEM167A, TMEM170A, TMEM250, TMEM265, TMEM33, TOMM22, TOMM34, TOP1MT, TPM4, TREX1, TRIOBP, TRMT1L, TRUB1, TSNAX, TSR2, TUFT1, TXNDC12, UNC45A, URI1, USP46, UTP18, VAMP8, VBP1, VDR, VGLL1, VPS53, WBP11, WBP4, WDFY1, XK, XPC, XPO4, YWHAB, ZBTB41, ZDHHC16, ZDHHC17, ZDHHC20, ZDHHC7, ZER1, ZFY, ZKSCAN2, ZKSCAN5, ZNF174, ZNF317, ZNF367, ZNF443, ZNF468, ZNF629, ZNF664, ZNF746, ZSCAN29, ZW10

Column: 41419_2018_771_MOESM5_ESM.xlsx-HALLMARK_INFLAMMATORY_RESPONSE-PROBE
Caption: Supplementary-TableS4
Genes (103): ABI1, ACVR1B, ACVR2A, ADM, ADORA2B, ADRM1, AHR, ATP2A2, ATP2B1, ATP2C1, BEST1, BTG2, CCL20, CCL22, CCRL2, CD14, CD55, CD82, CDKN1A, CSF1, CX3CL1, DCBLD2, EBI3, EDN1, EIF2AK2, EMP3, EREG, F3, FZD5, GABBR1, GCH1, GNAI3, HAS2, HBEGF, HIF1A, ICAM1, ICOSLG, IFITM1, IFNAR1, IFNGR2, IL15, IL15RA, IL18, IL1A, IL1R1, IL4R, IL7R, IRAK2, IRF1, IRF7, ITGA5, ITGB8, KIF1B, KLF6, LAMP3, LDLR, LIF, LPAR1, LY6E, LYN, MET, MMP14, MXD1, MYC, NAMPT, NDP, NFKB1, NFKBIA, NMI, NOD2, OLR1, P2RX4, P2RY2, PLAUR, PSEN1, PTGER2, PTGER4, PVR, RAF1, RASGRP1, RELA, RGS16, RHOG, RIPK2, SEMA4D, SERPINE1, SGMS2, SLC11A2, SLC31A1, SLC31A2, SLC7A1, SLC7A2, SPHK1, SRI, TAPBP, TIMP1, TLR2, TLR3, TNFRSF1B, TNFRSF9, TNFSF15, TNFSF9, TPBG

Column: 41419_2018_771_MOESM5_ESM.xlsx-HALLMARK_G2M_CHECKPOINT-PROBE
Caption: Supplementary-TableS4
Genes (191): ABL1, AMD1, ARID4A, ATF5, ATRX, AURKA, AURKB, BARD1, BCL3, BIRC5, BRCA2, BUB1, BUB3, CASP8AP2, CBX1, CCNA2, CCNB2, CCND1, CCNF, CCNT1, CDC20, CDC25A, CDC25B, CDC27, CDC45, CDC6, CDC7, CDK1, CDK4, CDKN1B, CDKN2C, CDKN3, CENPA, CENPE, CENPF, CHAF1A, CHEK1, CHMP1A, CKS1B, CKS2, CTCF, CUL1, CUL3, CUL4A, CUL5, DBF4, DDX39A, DKC1, DMD, DR1, DTYMK, E2F1, E2F2, E2F3, E2F4, EFNA5, ESPL1, EWSR1, EXO1, EZH2, FANCC, FBXO5, FOXN3, G3BP1, GINS2, GSPT1, H2AX, H2AZ1, H2AZ2, H2BC12, HIF1A, HIRA, HMGA1, HMGB3, HMGN2, HMMR, HNRNPD, HNRNPU, HSPA8, HUS1, ILF3, INCENP, JPT1, KATNA1, KIF11, KIF15, KIF20B, KIF22, KIF23, KIF2C, KIF4A, KIF5B, KNL1, KPNA2, KPNB1, LBR, LIG3, LMNB1, MAD2L1, MAPK14, MARCKS, MCM2, MCM3, MCM5, MCM6, MKI67, MNAT1, MT2A, MTF2, MYBL2, MYC, NASP, NDC80, NEK2, NOLC1, NOTCH2, NSD2, NUCLEOLIN, NUMA1, NUP50, NUP98, NUSAP1, ODC1, ODF2, ORC5, ORC6, PAFAH1B1, PBK, PDS5B, PLK1, PLK4, PML, POLA2, POLE, POLQ, PRC1, PRIM2, PRMT5, PRP4K, PTTG1, RACGAP1, RAD21, RAD23B, RAD54L, RASAL2, RBL1, RBM14, RPA2, SAP30, SFPQ, SLC12A2, SLC38A1, SLC7A1, SLC7A5, SMAD3, SMARCC1, SMC1A, SMC2, SMC4, SNRPD1, SQLE, SRSF1, SRSF10, SRSF2, SS18, STAG1, STIL, STMN1, SUV39H1, SYNCRIP, TACC3, TENT4A, TFDP1, TGFB1, TLE3, TMPO, TNPO2, TOP1, TOP2A, TPX2, TRA2B, TRAIP, TROAP, TTK, UBE2C, UBE2S, UCK2, UPF1, WRN, XPO1, YTHDC1

Column: 41419_2018_771_MOESM5_ESM.xlsx-MORF_ACTG1-PROBE
Caption: Supplementary-TableS4
Genes (137): ACTB, ACTG1, ARPC2, ARPC3, B2M, BTBD2, BTF3, CALM2, CFL1, CLIC1, COX4I1, COX5B, COX6A1, COX7C, COX8A, DAZAP2, EEF1A1, EEF1B2, EEF1G, EEF2, EIF4A1, EIF4A2, EIF4G2, ENO1, FAU, GNAS, H3-3A, HDGF, HINT1, HMGN2, HNRNPA1, HNRNPC, HNRNPK, HSP90AA1, HSP90AB1, JTB, JUND, LDHA, LYPLA2, MAZ, MYL6, NACA, NAP1L1, NME2, NPM1, NUCLEOLIN, OAZ1, PABPC1, PCBP2, PFN1, PGK1, PPIA, PSMB1, PTMA, RAN, RBM3, RHOA, RPL10, RPL10A, RPL11, RPL12, RPL13, RPL13A, RPL14, RPL15, RPL17, RPL18, RPL18A, RPL19, RPL21, RPL22, RPL23, RPL23A, RPL24, RPL27, RPL27A, RPL28, RPL29, RPL3, RPL30, RPL31, RPL32, RPL34, RPL36A, RPL37, RPL38, RPL4, RPL5, RPL6, RPL7, RPL8, RPL9, RPLP0, RPLP1, RPLP2, RPS10, RPS11, RPS12, RPS13, RPS14, RPS15A, RPS16, RPS17, RPS18, RPS19, RPS20, RPS23, RPS24, RPS25, RPS27, RPS27A, RPS28, RPS29, RPS3, RPS3A, RPS4X, RPS5, RPS6, RPS7, RPS8, RPS9, SLC25A3, SLC25A6, SNRPB, SRP14, SSR2, SUMO2, SUMO3, TAGLN2, TPT1, TUBA1B, UBB, UBC, UBE2I, YBX1, YWHAZ, ZFPL1
